Paper: PMC2837367
Source: Rummagene, which extracts columns of genes from supplementary tables. Genes are given as human symbols even where the study used another organism, and not in the table's order.

Column: v1.xml-Table_1-Gene_Name
Genes (30): ABCC1, ABCC2, ABCC3, ABCC4, GCLC, GCLM, GPX1, GPX2, GPX3, GPX5, GPX6, GPX7, GSR, GSS, GSTA1, GSTA2, GSTA3, GSTA4, GSTA5, GSTM1, GSTM2, GSTM3, GSTM4, GSTM5, GSTO1, GSTO2, GSTP1, GSTT1, GSTT2, GSTZ1

Column: v1.xml-Table_3-Gene
Genes (10): ABCC1, ABCC2, ABCC4, GPX1, GSTA5, GSTM3, GSTM4, GSTM5, GSTO1, GSTO2
